Paper: PMC3924353
Gene lists read by software from the paper's tables and supplementary files (Rummagene). Names were converted to human gene symbols, whatever the organism studied; row order is not kept.

Column: 1471-2407-13-498-S1.doc-0-Supplementary_Table_1_Sequences_of_primers_used_for_quantitative_real-time_PCR
Caption: on the hypergeometric distribution. Our microarray data were uploaded to the Gene Expression Omnibus [**1**]  Additional file 1: Table S1Sequences of primers used for quantitative real-time PCR. Table S2: Details of the 32 analyses of TIMELESS expression in tumor compared to normal tissues when filtered by P-value < 0.01 and fold change ≥ |2| (Oncomine). Table S3: Details of the networks identified by the IPA software as significantly associated with the transcripts differentially expressed following TIMELESS knockdown  Click here for file
Genes (9): AR, BNIP3L, CCND3, DMBT1, EDN1, EMP1, GDF15, SOD2, TIMELESS

Column: 1471-2407-13-498.pdf-3-Symbol
Genes (23): BMP7, CRKL, CXCL1, CXCL8, DMBT1, DTL, EDN1, EMP1, EPAS1, EPHB6, GDF15, KDM3A, KRT17, LIFR, OSM, PKIA, PODXL, PTGFR, RGS20, RHOB, SOD2, TFPI2, TNFRSF4
